Paper: PMC4974753
Gene lists read by software from the paper's tables and supplementary files (Rummagene). Names were converted to human gene symbols, whatever the organism studied; row order is not kept.

Column: 12864_2016_2870_MOESM2_ESM.xlsx-Table_S3-Unnamed_3
Genes (6): C7, C6, C2, C5, C3, C4A
